Paper: PMC7028367
Gene lists read by software from the paper's tables and supplementary files (Rummagene). Names were converted to human gene symbols, whatever the organism studied; row order is not kept.

Column: elife-53500-fig7-data3.csv--Gene_focal
Caption: strands; ‘TM pct’: percentage of residues in transmembrane domains. Data can be found in **Figure 7—source data 3**  Data on common Pfam matches and gene/protein properties used to generate Figure 7.Column names: ‘Gene_focal’: Name of the focal species gene, ‘Gene_ortho’: name of the target species gene, ‘same’: whether a common Pfam match was found or these genes are in the same OrthoDB group, ‘focal’: the value for the property in the focal gene, ‘ortho’: the value for the property in the target species gene, ‘var’: the name of the property
Genes (73): ACD, ATF2, BHLHE40, BNIP5, C12orf56, C12orf71, C19orf47, C1orf105, C1orf115, C4orf51, CAMK2N1, CCDC188, CCER1, CIMAP1D, CIROZ, COA1, COX19, CST9, CYLC1, DDN, DEMA1, DMAC1, DYNAP, ENPP2, EQTN, FAM216B, FAM47A, FAM90A1, FMR1, GARIN2, GAST, GEMIN8, HMGN3, IFT74, IL13, IL2, IL5, IL7, IL9, ISYNA1, IZUMO2, KRTAP23-1, L1TD1, MAGEA4, MEI4, MT-ATP8, MT1HL1, NAT14, NUDT16, POM121L12, PPM1D, PRM1, PRM2, PTH, PXT1, QRFP, RBIS, RRS1, RSF1, SNAPC5, SP3, SPMIP10, SPMIP9, SSMEM1, SUPT16H, SYF2, TAC3, TAF10, TAX1BP3, TEX29, TMCO2, UTF1, UTS2
